Paper: PMC12890223
Gene lists read by software from the paper's tables and supplementary files (Rummagene). Names were converted to human gene symbols, whatever the organism studied; row order is not kept.

Column: pgen.1012027.s008.xlsx-S3_Table_-_EUR_collapsing-Gene
Genes (13): COL11A1, COL2A1, COL9A3, CRYBA2, EPB41L2, LTBP2, NNT, OR6B1, SCGN, SERPINB7, SPINT4, UBA3, VSX2

Column: pgen.1012027.s009.xlsx-S4_Table_-_pan-ancestry-genotype
Genes (13): COL11A1, COL2A1, COL9A3, CRYBA2, EPB41L2, INTS4, LTBP2, NNT, SCGN, SERPINB7, SLC7A8, UBA3, VSX2
